Paper: PMC7373278
Source: Rummagene, which extracts columns of genes from supplementary tables. Genes are given as human symbols even where the study used another organism, and not in the table's order.

Column: pone.0236187.s015.xlsx-Fig_3A-Unnamed_0; pone.0236187.s015.xlsx-Fig_3A-Unnamed_5; pone.0236187.s015.xlsx-Fig_3A-Unnamed_10
Caption: (XLSX)  Click here for additional data file
Genes (11): ABCG2, ALDH1A3, CCNA2, CD44, FOSL1, HMGCS1, MKI67, NANOG, POU5F1, SNAI1, SOX2

Column: pone.0236187.s008.docx-0-MCF-7_Total_Population
Caption: connecting lines are weighted in an increasing manner to represent increasing correlation coefficient values (**S5 Table**)  Spearman correlation coefficients of representative genes of the mevalonate pathway for MCF-7, T47D and MDA-231 cells.Correlations exhibiting p-values ≤ 0.05 are shown.(DOCX)  Click here for additional data file
Genes (6): CYP51A1, FDFT1, HMGCR, IDI1, NSDHL, PMVK

Column: pone.0236187.s008.docx-0-MCF-7_Total_Population_1
Genes (7): CYP51A1, DHCR24, DHCR7, FDFT1, IDI1, MSMO1, NSDHL

Column: pone.0236187.s008.docx-0-T47D_Total_Population
Genes (8): CYP51A1, DHCR7, FDFT1, HMGCR, IDI1, MVK, NSDHL, PMVK

Column: pone.0236187.s008.docx-0-T47D_Total_Population_1
Genes (6): CYP51A1, DHCR24, DHCR7, FDFT1, IDI1, NSDHL

Column: pone.0236187.s008.docx-0-MDA-MB-231_Total_Population
Genes (7): CYP51A1, DHCR7, FDFT1, HMGCR, MVK, NSDHL, PMVK

Column: pone.0236187.s008.docx-0-MDA-MB-231_Total_Population_1
Genes (5): CYP51A1, DHCR24, DHCR7, FDFT1, NSDHL

Column: pone.0236187.s013.xlsx-MCF7_genes_overexpressed_in_AR-Gene_ID
Caption: subpopulations, respectively, as well as 477 genes in the MDA-MB-231 subpopulation (Fig 1A and **S1 Data**)  Complete list of genes with the expression values for each cell line exhibiting a positive fold change > 1.5 in 16 hours suspension culture compared to adherent monolayer culture.(XLSX)  Click here for additional data file
Genes (308): ABCC2, ABCG2, ABLIM3, ACOT11, ACSS2, ACTBL2, ADGRE2, ADGRG6, ADORA2B, AFF3, AGR2, AKR1B10, AKR1C1, AKR1C2, AKR1C3, AKR1C4, ALDH1A3, ALDH3A1, ALOXE3, AMIGO2, AMPH, ANGPTL4, ANKRD35, ANOS1, ANXA1, ANXA8L1, AQP3, ARL14, ARPIN-AP3S2, ASPH, B3GNT3, B4GALNT1, BCAR3, BMP5, BRSK1, BTC, C2CD4A, C8orf44-SGK3, C9orf152, CALHM1, CAPN2, CAPN8, CASP14, CAV1, CBR3, CCDC160, CCL22, CCNA1, CD109, CD68, CDC42EP3, CDKN2B, CEMIP, CETN1, CHRM1, CKS1B, CLCF1, CLCN4, CLDN1, CLIP4, CLMP, CMKLR2, CMTM3, COL4A5, COX7A2, CREG2, CSGALNACT1, CTSV, CYP1A1, CYP1B1, CYSRT1, DAPP1, DLX5, DNAJC3, DNER, DUSP4, DUSP5, DUSP6, DYNC1I1, EFEMP1, EGF, EGLN3, EIF3CL, ELF5, EMP1, ENC1, ENTPD6, EPHB6, ERRFI1, ETV4, ETV5, F2RL1, FADS2, FAM174C, FAM47E-STBD1, FBLN5, FDPS, FFAR2, FLRT3, FMOD, FOSL1, FOXN1, FOXQ1, FRMD4B, FTH1, FTL, GADD45A, GBP2, GCLM, GDF15, GDPD5, GEM, GJA3, GP2, GPD1, GPR3, GRAMD1B, GRHL3, H1-3, H1-4, H2AC12, H3C2, H3C7, HGD, HHIPL2, HMGCS1, HMOX1, HSPA6, IDI1, IDS, IL18, INAVA, INHBA, ISG20, ITGA10, ITGA5, ITGB4, ITGB6, KCNAB2, KCNMA1, KMO, KRT14, KRT16, KRT20, KRT32, KRT6A, KRT6B, KRT6C, KRT81, KRT83, KRT85, KRT86, KYNU, LAMC2, LARP6, LIF, LIMCH1, LMO7, LOXL2, LRP10, LRRC4, LXN, LY6G5B, MAFF, MALL, MAOA, MAOB, MAP1B, MAP2, ME1, MGST1, MMP25, MSMO1, MST1R, MVD, MYEOV, MYL12A, MYO7A, NCF4, NEU1, NGEF, NHSL2, NRP1, NTSR1, OSGIN1, OXTR, P2RY6, PANX2, PAOX, PAPSS2, PARM1, PCDH9, PDE4D, PDLIM2, PEG10, PHACTR3, PHLDA1, PHLDA2, PHOSPHO1, PIMREG, PLAT, PLEK2, PLEKHA4, PLK2, PLXNA2, PNPLA3, POTEF, POTEM, PRUNE2, PSAPL1, PTAFR, PTGER2, PYGB, QPCT, RAI2, RASD1, RASGEF1A, RELB, RGCC, RHCG, RIMKLA, RIN1, RNF103-CHMP3, RNF224, RNF39, RPLP1, RPS10-NUDT3, RPS21, RPS27, RUNX1T1, RUNX2, S100A10, S100A16, S100A4, S1PR3, SACK1A, SAT1, SCHIP1, SCIN, SCO2, SDCBP, SDCBP2, SDR16C5, SERPINB5, SERPINE2, SFMBT2, SFXN3, SHC4, SIPA1L2, SLC15A3, SLC25A18, SLC44A3, SLC45A3, SLC67A1, SLC7A11, SLC7A8, SLCO4C1, SMCO4, SOX21, SPHK1, SPMAP2, SPNS2, SPRR1A, SPRR1B, SPRY4, SPTSSA, SQOR, SRPX2, ST3GAL1, STAMBPL1, STK32B, TACR2, TBC1D8B, TENT5C, TFPI, TGFBR2, THBD, TIMP1, TIMP4, TMEM156, TMEM158, TMEM208, TMEM45B, TMEM63C, TMEM92, TMPRSS11E, TMT1B, TNFRSF11B, TNFRSF19, TNFRSF21, TNIK, TP53INP2, TRIB2, TRIB3, TRIM16, TRIM29, TUBA4A, TXN, TXNRD1, UBALD2, UGT1A6, UPP1, URGCP-MRPS24, VIPR1, XKRX, ZCCHC12, ZNF365, ZNF804A

Column: pone.0236187.s013.xlsx-T47D_genes_overexpressed_in_AR-Gene
Genes (237): ABCA12, ABLIM3, ACSL1, ADGRA2, ADISSP, AHNAK, AHNAK2, AKAP13, ALPL, ANXA1, AQP3, ARHGAP32, ARHGEF37, ARL4D, ATAD2, ATP1A1, ATP1B1, ATP2B1, ATP8B3, AZGP1, BCAR1, BCL6, BIRC3, BMF, C1orf116, C9orf152, CAPN8, CCL22, CCND1, CD44, CD9, CEBPD, CEMIP2, CHRNA3, CKAP4, CLCC1, CLDN8, CLIC6, COL6A1, COTL1, CPEB4, CPM, CRYAB, CRYBG2, CSRNP1, CYP1A1, CYP27A1, CYP51A1, DAPP1, DGKD, DHCR7, DIPK2A, DLX1, DNAJB4, DPYSL2, DSP, DYNC1H1, EGFR, EGLN3, EMP1, ENDOD1, EPHA2, ERRFI1, ETS2, EZR, F3, FAM107B, FASN, FAXDC2, FBXO32, FETUB, FHL3, FKBP5, FLRT3, FOSL1, FOSL2, FSCN1, GAL, GALNT2, GALNT6, GCLM, GDPD5, GLRX, GLUL, GPR153, GPR37, GPSM2, GREB1L, GTF3C6, HIF1A, HMGB3, HMGCR, HMGCS1, HMOX1, HSD11B2, HSPB1, HSPH1, IDI1, IL20RA, IL6R, IMPDH1, INSIG1, ITGA6, JAK2, KCNC4, KCNH2, KCNJ11, KIAA1217, KLF2, KLF4, KLF5, KRT10, KRT16, KRT5, KRT6A, KRT6C, KRT7, KRT80, LAD1, LCMT1, LDHA, LDLR, LMO7, LPCAT1, LPIN1, LRRC15, LRRC31, LYPD3, MAFB, MAN1A1, MAP1A, MAP7D2, MAPRE2, MBOAT2, MMP15, MRFAP1, MSMO1, MVD, MYEOV, MYO10, NAMPT, NDRG1, NEBL, NEDD4L, NET1, NFKBIA, NGFR, NME7, NOTCH2, NPC1, OTULINL, OVOL1, P4HA2, PACSIN1, PCDH1, PDLIM1, PER1, PHLDA2, PIK3R1, PKP1, PLEC, PLLP, PPL, PPM1L, PRDM10, PRR15, PRR15L, PTGDR2, PXDN, PYGB, QSOX1, RAB11FIP1, RASD2, RDH16, RHOBTB2, RIOK2, RPS6KA5, RUNX1, S100A10, S100A11, S100A14, S100P, SACK1A, SAT1, SCD, SCNN1B, SCNN1G, SCUBE2, SEC14L2, SERINC5, SERPINA3, SERPINB8, SFN, SGK1, SGMS1, SLC16A3, SLC16A6, SLC22A23, SLC25A18, SLC25A25, SLC6A6, SLC7A8, SLCO4A1, SLPI, SOD2, SP6, SPSB1, SQLE, SQOR, SRGAP1, SRGN, ST3GAL1, ST3GAL4, STOM, SYBU, TBC1D8, TENT5B, TFCP2L1, TINCR, TIPARP, TIPE3, TM4SF1, TMEM131L, TMEM63C, TRIM29, TRNP1, TSC22D2, TSC22D3, TXNRD1, UBN1, UNC5B, VGF, VIPR1, XKRX, ZBTB7B, ZNF280C, ZNF750

Column: pone.0236187.s013.xlsx-MDA231genes_overexpressed_in_AR-Gene_ID
Genes (443): ABCB6, ABLIM2, ACHE, ACOX2, ACSS1, ADAMTS9, ADCK1, ADGRF4, AGR2, AHNAK2, AKAP14, AKR1B10, AKR1C1, AKR1C2, AKR1C3, AKR1C4, ALDH3A1, ALDH3A2, ALDOC, ALOX5AP, AMDHD1, AMPD3, ANGPT1, ANKRD53, ANO1, ANXA9, APCDD1L, APOA1, APOBEC3F, APOBEC3G, APOL2, APOL3, AQP3, ARC, ARHGEF37, ARRB1, ASB2, ASIC1, ATP5MF-PTCD1, ATP6V0D2, B3GALT4, B3GNT7, B3GNT9, BDKRB2, BEND6, BFSP1, BHLHE41, BIRC3, BMF, BTN3A1, BTN3A2, BTN3A3, C10orf90, C15orf62, C1QTNF1, C1QTNF6, C3, C3AR1, CA12, CACFD1, CALHM3, CARD6, CASTOR2, CCDC136, CCDC28B, CCDC69, CCL20, CCNG2, CCR1, CD34, CD69, CD82, CDC42BPG, CDC42EP5, CDK5R2, CDKN1A, CDKN1C, CDS1, CEP19, CFAP206, CFP, CGN, CIITA, CITED1, CITED4, CKMT1B, CLDN2, CMKLR1, COL15A1, COL17A1, COL6A1, COL6A3, COLEC12, CRACDL, CRIP2, CRTAM, CSF1, CSF1R, CSF3, CST4, CTSW, CX3CL1, CXCL1, CXCL10, CXCL11, CXCL2, CXCL3, CYP1A1, CYP1B1, CYP27B1, CYTH4, DIRAS3, DLX4, DNAAF19, DNAJC28, DPYSL2, DRAXIN, DUSP18, DYNC1I1, DYRK1B, EBI3, EDN2, EFNA1, EFNA2, EGR2, EGR3, EHD3, EPHX1, ESPN, ETFBKMT, ETV1, ETV7, F2RL3, FAM117A, FAM43A, FAXDC2, FBXO2, FCGBP, FCRLB, FFAR4, FMO5, FN1, FNDC4, FOXO4, FPR1, FRAT1, FZD1, GABARAPL1, GAL3ST4, GALNT12, GAREM1, GBP2, GBP4, GFAP, GFPT2, GGT1, GGTLC2, GNG2, GOLGA7B, GPC1, GPER1, GPNMB, GPR162, GPR55, GPR68, GPRC5C, GPRC5D, GREB1, GRIN2D, GSN, H2BC5, H3-3A, HCAR1, HES2, HID1, HLA-DMB, HMGCR, HMGCS1, HMOX1, HOXA13, HSPA6, HTR7, HTRA3, HVCN1, HYPK, ICAM1, ICAM4, ICOSLG, IDH1, IER3, IFI44L, IHH, IL1R1, IL1RN, IL22RA1, IL4I1, IL6, IQGAP2, IRF2BPL, ITGA10, ITGA2, ITGB3, ITGB8, ITPR1, JUP, KCNN4, KIAA0513, KLHL24, KLRC2, KLRC3, KLRK1, KPNA7, KRT15, KRT16, KRT86, KRTAP2-4, LAPTM5, LBH, LDHD, LFNG, LGALS12, LGR5, LIMD2, LIPG, LIPH, LPAR5, LRRC75A, LTB, LTBP1, LTK, LURAP1L, LYRM9, MAN1A1, MAOB, MAP2K6, MAP3K8, MARCKSL1, MB, MDFI, MEF2C, MINDY1, MLLT11, MMP9, MSMO1, MTSS1, MVK, MX1, MXD4, MYH15, NAT16, NDST3, NEDD9, NES, NFE2, NFKBIA, NINJ2, NOL4L, NOX5, NPTXR, NR1H3, NRCAM, NRG2, NUDT7, OAS2, OLFML2A, OPRL1, ORAI3, OTUB2, P2RX6, P2RY6, PADI4, PAK6, PANX2, PAQR8, PARM1, PBXIP1, PCDHGA1, PCDHGA4, PCDHGC3, PCDHGC5, PCLO, PCSK9, PDGFRB, PDLIM4, PECAM1, PEDS1-UBE2V1, PGF, PHOSPHO2-KLHL23, PI16, PIK3C2B, PIK3IP1, PLA2G4C, PLAAT5, PLEKHA4, PLEKHB1, PLEKHG4B, PLLP, PNRC1, PPFIBP2, PRICKLE2, PRSS1, PRSS2, PRSS3, PSD4, PTGES, PTGS2, PTK2B, PTPRE, RAB17, RAB31, RAB37, RAB3D, RAET1G, RAP1GAP, RARRES2, RASSF4, RASSF5, RASSF9, RCAN2, RGS14, RHOV, RIGI, RIMBP3B, RIPK4, RNASEL, RND1, RNF103-CHMP3, RNF128, RNF144A, RNF224, RRAD, RTN1, RTN2, S100A3, S1PR2, SACK1A, SAMD9L, SBSN, SDC2, SECTM1, SELPLG, SERPINA1, SERPINA3, SERPINF2, SH3BP1, SH3TC1, SHISA4, SLC15A3, SLC16A13, SLC16A4, SLC22A4, SLC25A45, SLC27A3, SLC2A12, SLC2A14, SLC2A3, SLC2A6, SLC43A2, SLC44A3, SLC5A11, SLC6A9, SLCO4A1, SLCO4C1, SLFN5, SMAD6, SMIM14, SNCG, SNN, SOCS1, SOX2, SOX4, SPINT1, SPON2, SQLE, SSPN, SSTR2, ST3GAL5, ST8SIA4, STEAP4, SULT1A4, SUSD4, SYN1, SYNGR3, SYT12, SYT2, TCEANC, TCN1, TCN2, TCP11L2, TENT5C, TESK2, TFAP2C, TFF1, TFF2, TGFB1, TGFBR3, TIMP3, TIMP4, TJP3, TLR3, TLR5, TLR6, TM4SF19, TM7SF2, TMEM229B, TMPRSS2, TMT1A, TMT1B, TNC, TNF, TNFAIP3, TNFRSF10C, TNFRSF1B, TNFRSF9, TNFSF10, TNFSF13B, TNFSF15, TNFSF4, TNXB, TP53INP1, TP63, TRAF1, TRANK1, TRIB2, TRIM21, TRIM29, TRIM54, TSC22D3, TYMP, UNC13A, VASN, VCAM1, VIPR1, VPS9D1, VSTM2L, WNT10A, WNT9A, YPEL2, YPEL3, ZC3H12A, ZC3H12D, ZFHX2, ZNF467

Column: pone.0236187.s005.docx-0-All_Cell_Lines
Caption: that were significantly overexpressed in two or more of the CSC-enriched cell line subpopulations (**S2 Table**)  Genes exhibiting a positive fold change ≥ 1.5 in 16 hours suspension culture compared to adherent monolayer culture.(DOCX)  Click here for additional data file
Genes (9): AQP3, CYP1A1, HMGCS1, HMOX1, KRT16, MSMO1, SACK1A, TRIM29, VIPR1

Column: pone.0236187.s005.docx-0-MCF-7_and_T47D
Genes (27): ABLIM3, ANXA1, C9orf152, CAPN8, DAPP1, EGLN3, EMP1, ERRFI1, FLRT3, FOSL1, GCLM, GDPD5, IDI1, LMO7, MVD, MYEOV, PHLDA2, PYGB, S100A10, SAT1, SLC25A18, SLC7A8, SQOR, ST3GAL1, TMEM63C, TXNRD1, XKRX

Column: pone.0236187.s005.docx-0-MCF-7_and_MDA-231
Genes (26): AGR2, AKR1B10, AKR1C1, AKR1C2, AKR1C3, AKR1C4, ALDH3A1, CYP1B1, DYNC1I1, GBP2, HSPA6, ITGA10, KRT86, MAOB, P2RY6, PANX2, PARM1, PLEKHA4, RNF224, SLC15A3, SLC44A3, SLCO4C1, TENT5C, TIMP4, TMT1B, TRIB2

Column: pone.0236187.s005.docx-0-T47D_and_MDA-231
Genes (15): AHNAK2, ARHGEF37, BIRC3, BMF, COL6A1, DPYSL2, FAXDC2, HMGCR, MAN1A1, NFKBIA, PLLP, SERPINA3, SLCO4A1, SQLE, TSC22D3

Column: pone.0236187.s004.docx-0-Ensembl_Gene_ID
Caption: Real-Time PCR Detection System (Bio-Rad, Hercules, CA, USA) using in-house and commercial qPCR assays (**S1 Table**)  Detailed qPCR assay information.(DOCX)  Click here for additional data file
Genes (20): ABCG2, ALDH1A3, CCNA2, CD44, CYP51A1, DHCR24, DHCR7, FDFT1, FOSL1, HMGCR, HMGCS1, MKI67, MSMO1, MVK, NANOG, NSDHL, PMVK, POU5F1, SNAI1, SOX2

Column: pone.0236187.s014.xlsx-MCF7_monolayer-Unnamed_1; pone.0236187.s014.xlsx-MCF7_anoikis-resistant-Unnamed_1; pone.0236187.s014.xlsx-T47D_monolayer-Unnamed_1; pone.0236187.s014.xlsx-T47D_anoikis-resistant-Unnamed_1; pone.0236187.s014.xlsx-MDA231_monolayer-Unnamed_1; and 3 more
Caption: (XLSX)  Click here for additional data file
Genes (10): ABCG2, ALDH1A3, CCNA2, CD44, FOSL1, MKI67, NANOG, POU5F1, SNAI1, SOX2

Column: pone.0236187.s007.docx-0-Gene
Caption: of expression were observed for HMGCS1, MVK and DHCR24 in the three cell lines (**S4 Table**)  Statistical analysis of mevalonate gene expression in adherently grown single-cell populations of MCF-7, T47D and MDA-231 cell lines.(DOCX)  Click here for additional data file
Genes (11): CYP51A1, DHCR24, DHCR7, FDFT1, HMGCR, HMGCS1, IDI1, MSMO1, MVK, NSDHL, PMVK
